Source: Rummagene, which extracts columns of genes from supplementary tables. Genes are given as human symbols even where the study used another organism, and not in the table's order.

Genes (8): CD5 CD7 CD6 TCF7 S100A4 LEF1 IL7R CD28
Column: pone.0305874.s002.xlsx-Tabelle1-central_memory_CD4_T

Genes (6): MYD88 LYZ CD33 FCN1 FCGR2A CD14
Column: pone.0305874.s002.xlsx-Tabelle1-CD14_Monocytes

Genes (6): CD7 TCF7 CD28 CD5 CD6 CD8A
Column: pone.0305874.s002.xlsx-Tabelle1-memory_CD8_T; pone.0305874.s002.xlsx-Tabelle1-naive_CD8_T

Genes (7): CD28 CD5 TCF7 CD7 CD6 TNFRSF4 IL7R
Column: pone.0305874.s002.xlsx-Tabelle1-effector_memory_CD4_T

Genes (9): KLRD1 GZMB NKG7 GZMH KLRF1 PRF1 KLRC2 GZMA GNLY
Column: pone.0305874.s002.xlsx-Tabelle1-NK

Genes (5): CD5 TCF7 CD7 CD6 CD28
Column: pone.0305874.s002.xlsx-Tabelle1-naive_CD4_T

Genes (6): FCGR2A MS4A7 MYD88 CD14 FCGR3A CD33
Column: pone.0305874.s002.xlsx-Tabelle1-FCGR3A_Monocytes

Genes (9): CD33 ITGAX ITGAM CD1C CLEC10A MYD88 FCGR2A FCER1A CST3
Column: pone.0305874.s002.xlsx-Tabelle1-myeloid_cDC2

Genes (10): IL7R XCL2 CD7 TCF7 KLRF1 GZMK KLRD1 XCL1 CCR7 KLRC1
Column: pone.0305874.s002.xlsx-Tabelle1-NKT

Genes (6): IL3RA NRP1 CLEC4C MYD88 LILRA4 FCER1A
Column: pone.0305874.s002.xlsx-Tabelle1-pDC

Genes (907): PPDPF ISCA1 CALM3 NAGK PSMA7 TMED2 JUN DOCK8 ISG15 S100A6 CTNNB1 CD24 SEC22B HLA-B UBAP1 PSMA5 SPCS3 SQSTM1 PSMA3 SOD2 EHD4 SLC2A6 XDH ARPC3 VCP ARHGDIA TXNDC17 LDHA GSTO1 ANXA4 NINJ1 CHMP2A DNAJC7 RHOG PLIN2 CCR5 CSTA HCK SOAT1 LITAF PRDX6 MT1E PET100 ASAH1 MAP1LC3B CD40 LMNA CFL1 TRAPPC1 CLEC4A BRD2 C3AR1 TAOK3 RAB13 COPS9 CYP3A4 DRAM1 PDIA6 CLEC7A CD63 HCST LYZ PLD3 MT-CO2 EFHD2 SLC43A2 HK2 EIF4E2 CYBA RPS19BP1 UBE2A NCF2 POLR2F COX17 CXCL5 RNF181 PLSCR2 BNIP3L CD44 EMP3 AKR1A1 MMP1 TYMP BRK1 RETN PTPN12 GNAS NCF1 PIK3R5 CSF2 SNRPB2 RAB7A LILRB1 ADM FAM32A RABAC1 EIF4G2 CCL3 MICOS10 POMP F13A1 ITGB8 SLC11A1 STMP1 PABPC1 TLN1 SPPL2A TRA2B ATF5 SPATS2L CTSD CD38 FXYD5 RAB31 GDI1 LILRB3 SLC3A2 NEDD8 CCL3L1 CPM TCF25 GHITM GPX4 GBP1 VCAN C1orf122 MAP3K8 GLIPR2 ROCK1 HLA-DQA2 MMP12 UBE2L3 RNF13 CD164 FCER1G CLEC5A FKBP1A UBC CLIC1 NAMPT CXCL16 FAM177A1 TUBB4B MGAT1 MFSD1 FOXO3 HSBP1 TMBIM4 COTL1 IL1A ATP2A2 DAD1 DAZAP2 TREM1 TMEM176B CREG1 DTX3L S100A9 MMP9 GRB2 CDC42 MAP3K4 CNDP2 VMO1 UBE2E1 CAP1 TLR2 SIRPA EIF6 VASP ABL2 TPP1 FOSL2 RHBDD2 TSPO ANTXR2 ACP2 PPP1R15A TAPBP MYH9 HSPA8 FLNA PSMA6 LAMTOR5 HSPA1A ADAM8 ABCF1 TUBA1C PTPN6 USP15 ZFP36 TUBB6 RAB11A CSTB PFKFB3 CD99 TMEM59 TIMP1 ATP5PF IL1R2 PIM3 LCP1 LHFPL2 UBXN4 WDR1 RNF114 BASP1 ARAF CAPZB BLOC1S1 UBB NUMB GCLC TFEC PLP2 ROMO1 MMP19 MACROH2A1 SLC7A11 OLR1 FFAR2 ACSL1 KMT2E CYCS LIMS1 CASP1 SDC4 QKI ATP6AP2 HNRNPM ADA AP2M1 DNAJC8 PTPRE CXCL1 MT1X FERMT3 ARF1 RHOC MORF4L1 BIRC3 RHOU TBC1D9 STXBP2 TNFSF15 SHKBP1 IFNGR2 COX8A C6orf62 RAB1A ARHGAP18 B2M GNB1 PSMB6 CCDC88A CSF2RA PSMD7 PDPN F3 TMCO1 RAC1 CCR1 FUCA1 RAB5C GPR183 TMEM258 TXNIP ATP1A1 PDIA3 NLRP3 SLC2A3 CXCL3 SERPINA1 TNIP3 CAPG CFLAR SEMA4A WASF2 NDUFB2 KIF5B RBPJ ARL14EP IRAK2 CALM1 REL IL27 MYDGF PDE4DIP FABP5 SOCS3 ITGAX HMOX1 MAPRE1 VIM PRDX5 CAPZA2 HCLS1 PIK3AP1 MT1G ST3GAL1 WARS1 ATP1B3 CCL4 COX7A2 UBE2Z HS3ST3B1 ATP6V1E1 TBCA ATP5PB HSPE1 S100A8 PRDM1 IFI27 PGD PSMA4 CTSS ABI1 RGL1 EIF1 ZNF267 TXNRD1 ABCA1 SPCS2 TRAF1 SAT1 LGALS9 SLCO4A1 RIPK2 LYN NOP10 RIN2 TPM4 LMAN2 GRN DYNLL1 CD274 MCL1 TARS1 PSMB1 SELENOS HSP90AA1 ATP5F1E CHMP5 AP2S1 BSG HLA-DMA YWHAE RTN4 TMEM50A S100A12 CXCL11 ATP6V1F CD36 ACSL4 BCAP31 ARID5B ANKRD1 PSAP EDN1 GNAI2 SRGN NFKB1 SERPINB9 SUPT4H1 ATP5MF PSMA2 TNFAIP6 THEMIS2 RSAD2 ATP6V0B ANXA1 RABGAP1L GK LAPTM4A PTAFR MOB1A TUBA1B ANXA2 TPMT DDX60L SAMHD1 ICAM1 VMP1 GNAI3 FTL ATF3 MT1M SNX3 ST13 TDP2 PPIB NQO2 UBE2N DBI GUK1 ENG LILRB2 IQGAP2 SEC61B NFE2L2 BTG3 HERC5 ERP44 UGP2 PLAU FNBP1 ADAP2 CYP27A1 GABARAPL2 HNMT CTSA LY6E ZYX PNRC1 TFPI2 SH3GLB1 UBL5 SNRPG TMEM106A TRAM1 SNX2 PYCARD RAP1B CD46 SQOR MAP2K3 RRBP1 THBS1 PSTPIP2 LGALS3 RHEB ITGB2 TYROBP BZW1 MTHFD2 TKT PLGRKT PTGS2 CD9 ENO1 COX7B ANXA5 BACH1 DUSP6 LAP3 IRF7 SFT2D1 CHMP3 NDUFB1 DNAAF1 ADRM1 LAMTOR1 PLEK UFC1 IFI35 ADGRE1 PPP1CA IER3 ELOC PSMB4 H3-3A PEA15 PPBP SEC62 MT2A SGK1 UBE2B ATOX1 RAN CANX SMAP2 LPXN SLC4A7 ARPC2 IFI6 ARRB2 RBM3 ATP6V0D1 LGMN HLA-DPA1 IDO1 FCGR2A SSR3 FPR3 CCL7 ORMDL2 TOP1 DEK CD55 HIF1A CYP1B1 CSNK2B OAS3 STAT1 PLA2G7 UCP2 GOLGA4 ATG3 NCOA4 ARF4 CTSB ADA2 ARPC1B IGSF6 PRR13 CCL13 GLRX CD82 PRDX1 CD58 TNFRSF1B CXCL8 LGALS2 AREG KLF6 IL4I1 RBM47 AMDHD2 CALR TNFAIP2 GPSM3 JPT1 SDCBP PLSCR1 AZIN1 AHNAK MAFB ACSL5 XBP1 NFKB2 MNDA PKM SLC7A7 ALAS1 SMS ATP2B1 PPP1R18 TAP1 ARG2 UQCRQ CARHSP1 SLC25A5 SNX10 DDX5 ETS2 BLVRA CIAO2B MT-ND1 OAZ1 CXCL2 KMO IFIH1 TMEM123 SKAP2 RAB2A CTSH BTG1 IFRD1 PGK1 ZEB2 TANK CYSTM1 SAA2 PAFAH1B3 ECM1 PCBP1 IER3IP1 IER5 MMP14 S100A10 DYNLRB1 NPC2 UBE2D3 OSTF1 CTSZ PLEKHO1 ANKRD11 SRC TLE4 PFN1 BCL2A1 ANKRD12 BST2 ATF4 CLTA APOBEC3A RPS27L ACTB NPL MT-CO1 MEFV LACC1 NUP62 ATP6V1G1 CBR1 UPP1 CLIC4 ADAM17 B4GALT1 RILPL2 MANF BLOC1S2 CDKN1A TGFBI RNF144B PML KYNU LGALS1 SLC15A3 IL10RA NFKBIA CCRL2 CD83 SLC16A3 CMTM6 MXD1 SEM1 ARL8B IFI30 TMBIM6 CSF3 ARPC5 TMEM167A HSP90B1 PLAUR CCNL1 PTPN2 CSNK1A1 GABARAP RAP1A BTG2 ASAP1 SELENOT CCL4L2 ACTR3 YWHAZ GNG5 PGAM1 ALDOA APOL3 SUSD6 SCARB2 TALDO1 USP18 SLC25A3 RIDA TNIP1 LILRB4 SDC2 CYRIA ST8SIA4 IL23A MT1F FCGR3A LRRFIP1 ST3GAL5 CARD16 OAS2 PSME2 IL1RAP BAZ1A IL1B RAB10 NMT1 ATP13A3 RAPGEF2 CDC5L CKAP4 CST3 PPP4C S100A4 NADK CSF1R MGLL RALA VLDLR SMDT1 NT5C3A TMEM176A TMEM219 STAT2 NFKBIZ DNAJA1 NDUFA13 RSRC2 CMPK2 RBX1 WSB1 TGM3 FCGRT IQGAP1 DMXL2 CAPZA1 ADAMDEC1 SSB YWHAB SPP1 CCL5 SAMSN1 CXCL10 PSMB7 RAD23A DSTN IL6 SH3BGRL3 PICALM C5AR1 ACTG1 IL1RN DUSP1 CREM PSMD8 CCL8 MX2 CLEC4E AQP9 ZNF706 PTPN1 CTSC KPNB1 LAIR1 LILRA5 OPTN H3-3B SPTSSA NAPA CD53 GPR84 CASP4 INHBA CTSL ACSL6 VPS29 PSMA1 DNAJB6 IL3RA VAMP5 GRINA ITGB1 EMP1 ATP5MK SLAMF7 DSE RAB8A NDUFA2 ITM2B CEBPB PDE4B GOLGA7 XAF1 WTAP COPE IL36A FTH1 PSMB5 COXFA4L3 NBPF19 CCL2 CAST SEC61G SIGLEC1 FRG1 TUBB POLR1F SERF2 CYBB APLP2 DYNLT1 FUS ENY2 KDM6B RHOA GAPDH MTPN FGL2 TMSB10 RIGI FKBP2 CD300E SLC39A8 SNRPD1 ADAR PSMB3 COXFA4 GPBP1 OAS1 H2AJ FCN1 RTCB TNF PARP14 CDC37 LARP7 TAX1BP1 MARCKS SAP18 ACTR2 ACOD1 CD14 PILRA SELENOK IFITM3 CALM2 CD80 HLA-DRB1 HLA-DPB1 HLA-C PNP CD47 P4HB FMNL1 MT-ATP8 DYNC1I2 ID2 RASGEF1B AIF1 FNDC3B SSR1 BID ANXA11 ARPC4 GSTP1 DDX3X LAMP1 AKAP13 HK1 RCBTB2 HSPA5 PVR RNH1 JUNB EIF5A GSN TNFSF13B SERPINB2 CD74 STAG2 MMP3 GCH1 MS4A7 CTDSP2 MT1H PDXK TNFAIP3 ARL4A ZC3H12A ASS1 OAZ2 ATP6V0E1 TNFAIP8 ZNF207 NR4A3 CIRSR ANPEP CD68 MYL12A LST1 PSMC1 MRPL17 MPEG1 PSMB2 RNF19B KCTD12 MSN MYL6 DEFB1 CEBPD EREG PNRC2 FLOT1 LAPTM5 TAGLN2 NDUFV2 TPM3 MTF1 EIF4A1 HLA-DRA ATP6V1B2 GBP5 GLUL SRSF3 KCNJ2 EIF1B LAMTOR4 LCP2 CLTC SERPINB1 IL10 MARCKSL1 REEP5 INSIG1 HNRNPA2B1 SLC31A2 GCA CYRIB OASL ZNFX1 HLA-DRB5 EIF5 TXN NBN NDUFB3 S100A11 ACOT9 TMED9 TUBA1A EPB41L3
Column: pone.0305874.s005.xlsx-Sheet1-Mean_counts_effect_sizes_and_effect_size_ratios_for_human_and_bovine_samples

Genes (6): IL1B CXCL10 TNF IL6 PTGS2 SAT1
Column: pone.0305874.s007.xlsx-human-Unnamed_0; pone.0305874.s007.xlsx-bovine-Unnamed_0

Paper: PMC11198858
